Paper: PMC10323267
Gene lists read by software from the paper's tables and supplementary files (Rummagene). Names were converted to human gene symbols, whatever the organism studied; row order is not kept.

Column: jkns-2022-0026-Supplementary-Table-3.pdf-0-Unnamed_0; jkns-2022-0026-Supplementary-Table-1.pdf-0-Unnamed_0; jkns-2022-0026-Supplementary-Table-2.pdf-0-Unnamed_0
Caption: HWE p-value, is presented in Supplementary Table 1. Out of 512574 SNP interaction terms, 2**3**  Statistical power and sample size (at 80% power) calculations of 34 SNPs interacted by the EDNRA gene according to the interaction p-value ranking
Genes (29): EIF4H, PTCH1, DST, RGPD4, PFKP, RUFY1, RBMS3, UNC13C, CXCR4, CACUL1, SAP18, MPDZ, TRIM22, TNIK, CCDC3, EIF2B5, BOLL, RREB1, FTO, PLEKHA1, MALL, SLC7A10, SLFN11, FOXP1, METTL4, RYK, CDH13, RPRM, EDNRA
